Paper: PMC10916884
Gene lists read by software from the paper's tables and supplementary files (Rummagene). Names were converted to human gene symbols, whatever the organism studied; row order is not kept.

Column: iovs-65-3-3_s002.pdf-0-Gene
Genes (5): GPR143, OCA2, SLC45A2, TYR, TYRP1
